Gene lists read by software from the paper's tables and supplementary files (Rummagene). Names were converted to human gene symbols, whatever the organism studied; row order is not kept.

Genes (4): CD274 DNMT1 EZH2 HDAC9
Column: biomolecules-10-01061.nxml--Target_s

Paper: PMC7407667
